Source: Rummagene, which extracts columns of genes from supplementary tables. Genes are given as human symbols even where the study used another organism, and not in the table's order.

Genes (9): C2, HLA-DPA1, HLA-DPB1, IER3, OR2B3, SOX10, TRIM10, TRIM31, TRIM40
Column: v1.xml-Table_2-Gene

Paper: PMC5289286
